Paper: PMC12066324
Gene lists read by software from the paper's tables and supplementary files (Rummagene). Names were converted to human gene symbols, whatever the organism studied; row order is not kept.

Column: fonc-15-1532908.nxml-Table_1-Gene
Genes (6): ATR RBBP8 NBN CHEK2 MLH3 SLX4

Column: fonc-15-1532908.nxml-Table_2-Gene
Genes (6): PTEN GRIN2A FYN PARP2 FBXW7 CDC42

Column: fonc-15-1532908.nxml-Table_3-Gene
Genes (5): CDKN1B MLH3 CHEK2 NBN MET

Column: Table1.xlsx-Sheet1-Unnamed_1
Genes (64): PMS2 PPP2R2A RAD51D MLH3 MRE11 NF1 APC SDHB FLCN RB1 CDH1 ATR TP53BP1 NBN RAD51B MLH1 PMS1 MUTYH RBBP8 ATM ABRAXAS1 EME1 ATRX MUS81 CHEK1 PTEN SDHC BLM TSC2 RAD51C XRCC2 BARD1 MSH6 CHEK2 RAD52 STK11 FANCL EPCAM FANCI XRCC3 VHL EME2 WT1 FANCA TP53 BRCA2 GEN1 SLX4 MET SDHD HOXB13 SLX1A DMC1 MSH2 RAD54L FH TSC1 RAD50 BAP1 BRIP1 XPC SMARCA4 CDK12 PALB2

Column: Table2.xlsx-Sheet1-Genetic_panel_of_the_patient_s_daughter
Genes (63): PDGFRA CCDC6 AXIN2 ACSL3 BRF1 TSC2 ATM CASP8 AURKB BABAM2 ARAF BIRC2 BIRC3 ARID1A EXT2 CCNA2 C8orf34 ATAD2 BRCA1 AMER1 BCOR AFF4 ABCB1 CBLB BCL2A1 APOB ADGRA2 AKT2 CBX4 CBL ARID2 DPYD ACVR2A BRAF AURKA BTK BCL6 BACH1 BRCA2 BCR AXL CARD11 MRE11 ABCG2 BRCC3 ACYP2 AKT3 ATRX BLM AKT1 B2M ASXL1 AR BCL2L1 ATF1 ALK BRD4 APC CASR BCL2 SDHAF2 CBR3 ATR

Column: Table2.xlsx-Sheet1-Unnamed_1
Genes (66): SDHB CDKN1B CD274 CSMD3 CUL4A DDR2 BRCA2 CUL4B CDC42 CD276 CD74 DMC1 DDB2 CTLA4 CCND3 CDKN2B CDK12 DAXX DOCK2 CYLD CCND2 CDK6 CDKN1A CETN2 CEBPA UGT1A1 CDKN2A BRIP1 CREB1 CDC27 CLK2 CREBBP CD79B MSH2 CCND1 CDRT4 DPYD COL22A1 CDKN2C APC CDH9 VHL CTCF DIS3 CIC DNMT3A CYP19A1 BTK CFTR DNTT CYP2C8 CHEK2 CDK8 CCNE1 CCDC6 PMS1 CDC73 CTNNB1 CDK4 CXCR4 CYP2D6 CUL3 CYP11B1 FANCA CTNND2 CDX2

Column: Table2.xlsx-Sheet1-Unnamed_2
Genes (68): ERCC6 ETV6 EIF4A2 DSCAM FAT2 FAM135B EZR ELOC EIF1AX DDR2 ELF3 EZH2 E2F3 DDR1 EPHA3 ERBB3 ATM ETV5 ERRFI1 EGFR EPCAM FCGR3A ETV4 MSH3 EPHB1 ERCC2 ERCC4 FANCE FANCG CRKL FANCB FANCA ERBB2 ERCC3 EXO1 FGD4 EXT2 EDC4 EPHA2 ERCC5 FCGR2B FAT1 EML4 FANCL EPHA4 FANCC FANCF ERBB4 FANCM ERF ELAC2 PMS2 FH CTLA4 DUSP4 EMSY FBXW7 EXOC2 EP300 EME2 FAT3 CDC73 ERG DUT SDHC FANCD2 FAT4 FGF2

Column: Table2.xlsx-Sheet1-Unnamed_3
Genes (70): EWSR1 GPS2 GLI1 FLT3 H3C3 GSTP1 FLNA G6PC1 H3C8 FGF14 HGF HLA-B FH H2AX FGF6 GRIN2A GNAS GATA6 GRM3 EZH2 GNA11 FBXW7 FCGR3A H3C14 GNAQ FLI1 H3C4 H3C7 GID4 FGFR2 FGF19 H3C6 MSH6 H3-3B FGFR4 FRAS1 H3C10 GATA4 HLA-A GGH GRB7 FGF3 GATA2 GSK3B FCGR2B H3C13 FLT1 FGF10 FGFR3 H2BC5 H3C1 SDHD H3-4 H3C11 FGF2 FOXA1 H3C2 ATR GATA3 FGF12 FLCN FGF4 GABRA6 FYN EZR FOXL2 H3-3A FLT4 GAB2 GALNT12

Column: Table2.xlsx-Sheet1-Unnamed_4
Genes (68): LTK INHA LAMA2 PTEN HSPA4 MUTYH INHBA IL10 JAK3 HGF INPP4A MAP2K1 HSD17B4 IFNGR1 AXIN2 MAP3K4 IGF1R KRAS LYN KLF6 LATS1 KMT5A KMT2A H3-3A HRAS HOXB13 AK2 IGF1 GNA11 LRRK1 HSD3B1 KDR IKBKE MAP2K2 GNAQ GATA3 KMT2B JUN MAP2K4 IL7R KLHL6 KIAA1549 LATS2 HNF1A ID3 IGF2 INSR ICOSLG KDM6A IRS2 KDM5C CDK4 IRF2 KLLN IKZF1 INPP4B JAK1 KNSTRN KMT2C IRF4 GNAS IGF2R SMAD4 KIT KMT2D IDH2 LHCGR LRRK2

Column: Table2.xlsx-Sheet1-Unnamed_5
Genes (70): MPL KRAS MUTYH MYOD1 MYB MEN1 MERTK KIT MMS19 MDC1 NFKBIA MUS81 MGMT MB21D2 MSH6 MAP2K1 MUC6 MTRR MAX NF1 MC1R MRE11 MTOR MAP2K2 MSH3 MET MLH3 MSH5 MED12 MDH2 NFE2L2 NCOA3 MSH4 NBN MECOM MS4A1 MITF MDM4 NCOR2 MAPK3 MTAP MDM2 MUC16 MSH2 MYCN MSI2 STK11 MYD88 MYCL MAP3K14 MST1 NCOA4 NCOR1 NCOA2 BAP1 MGA NABP2 MAP3K13 MAPK1 MTHFR MAP4K3 NEIL2 RAD50 MYC NF2 MSI1 NFKB1 FANCL MEF2B MTDH

Column: Table2.xlsx-Sheet1-Unnamed_6
Genes (70): NOTCH3 PLXNA1 NT5C2 PARP2 PARP3 NPM1 PAX5 NYAP2 PNPLA3 RAD51C NTHL1 PARP4 PAK1 NTRK2 NCOA4 BARD1 NSD2 NUF2 MYD88 PIK3R1 PBRM1 NOTCH2 PPP2R2A POLQ NOTCH4 NKX3-1 NF2 PIK3CG POLH SUFU NF1 MYCN NRG1 NKX2-1 PDGFRA CDKN2A PMS1 PHOX2B PCDH9 NUDT18 POLG POLM PIK3R2 NFE2L2 PLCG2 NQO1 POLE PALB2 PDGFRB PIK3R3 NR4A3 POLD1 MYC PAX8 PLAG1 NSD3 PGR PHF6 NTRK3 NSD1 NTRK1 PDCD1 PAK5 NLRP1 PIK3CB PIK3CA PMS2 POLN NRAS PLK2

Column: Table2.xlsx-Sheet1-Unnamed_7
Genes (77): PRKCQ RUFY4 POT1 PPP2R1A PPARG PTPRS PRPF40B RAD51B RAC2 RAD50 PPP2R2A RAD51D PTPRO TMEM127 CHEK2 PRKDC RPS6KB2 RAD51C PMS2 RBBP8 RHOA RUNX1 RBM10 PTPRD RRAS RAD54B PMS1 MET RRAS2 PRKN RICTOR RNF43 RHEB PREX2 PTPRT POU5F1 NF2 RAD51 PTGIS RB1 REL RAB35 BLM PRDM14 REEP5 RPS6KA4 RARA PTCH2 RECQL4 PRKAR1A RSPO2 PTEN PDGFRA RIT1 RAD52 RAD21 PTCH1 ROS1 RET PBRM1 PTPN11 PIK3CA RTEL1 PPP6C PPP4R2 RPS6KA3 RFC4 PRKD1 PTP4A1 RECQL PDGFRB RRAGC RAD54L PDCD1 PARP4 PPM1D RAF1

Column: Table2.xlsx-Sheet1-Unnamed_8
Genes (75): SOX10 SLX4 SPOPL RHOA STAG1 SLC7A8 SDHA SOX2 SNCAIP SMO RYBP ROS1 SUFU SMARCA1 RYR2 RHEB SHQ1 SOCS1 STAT3 STAG2 SHOC2 RAD54L SIPA1 WHR1 SF3B1 RYR3 SRC TAF15 SPRED1 SDHD SDHB SPEN SH2B3 SHPRH SOX9 SEMA3C SDHC SCG5 SOD2 SLC45A3 SOS1 TAF1L SMYD3 RET STK40 SYK STAT5B SOX4 STK11 SETD2 SESN3 RICTOR EPCAM SLCO1B1 STAT5A SMAD3 SGK1 SDC4 SH2D1A SPINK1 SOX17 SDHAF2 SLC34A2 SESN2 SRSF2 SMAD4 TP53 RXRA SMAD2 SUZ12 SPOP RB1 NTRK1 SLC28A3 SMARCA4

Column: Table2.xlsx-Sheet1-Unnamed_9
Genes (61): TNFAIP3 VEGFA TIPARP TSHR ZNF703 YWHAZ ZNF770 TMPRSS2 TRRAP XPC TCF4 XIAP TP53 TOPBP1 TYMS UNC5D YES1 ZNRF3 TCF7L2 RET TNFRSF14 TERT UMPS TCF3 MLH3 TBX3 TET1 TOP3A XRCC2 USP6 ZFHX3 WEE1 TRAF2 XPO1 TMEM127 TSC2 TGFBR2 TOP1 TAP2 TPM3 TNFSF11 TET2 PALB2 TUBB3 TP63 XRCC3 UGT1A1 TFE3 TSC1 ZBTB16 ZRSR2 ZMYM3 XPA TRAF7 BRCA1 TEK ZNF2 WRN ZNF217 ZFHX4 VHL
